Paper: PMC3707506
Source: Rummagene, which extracts columns of genes from supplementary tables. Genes are given as human symbols even where the study used another organism, and not in the table's order.

Column: v1.xml-Table_4-Gene
Genes (13): ABCA4, DCAF4L2, EPHA3, FOXE1, GADD45G, IRF6, MAFB, NOG, NTN1, PAX7, RBFOX3, THADA, VAX1
